Paper: PMC7391752
Gene lists read by software from the paper's tables and supplementary files (Rummagene). Names were converted to human gene symbols, whatever the organism studied; row order is not kept.

Column: 41598_2020_69708_MOESM2_ESM.docx-0-nodeName
Caption: Supplementary file2
Genes (567): A2ML1, A4GALT, ABCA12, ABCA13, ABTB3, ACACB, ACAN, ADGRF4, ADH7, ADM, ADORA2B, ADRB2, AHDC1, AHNAK, AHNAK2, AIF1L, AKR1B15, ALDH3B2, ALDH4A1, ALOX12, ALOX12B, ALOX15B, ALOXE3, AMOTL1, ANKRD35, ANXA1, ANXA8, ANXA8L1, APOBEC3A, AQP3, ARHGAP23, ARHGAP40, ARHGEF37, ARHGEF4, ARL4D, ASPG, ATG9B, ATP10D, ATP1B3, B3GNT5, B3GNT8, BAG3, BAIAP2, BBOX1, BCL11B, BDKRB1, BICD2, BMAL2, BNC1, BNIPL, BPGM, C1orf74, C22orf23, CA12, CACNA2D3, CADM4, CALB2, CALML3, CALML5, CAPN14, CAPNS2, CASTOR1, CBR3, CCDC170, CCNO, CD109, CD302, CD44, CD9, CDH26, CDH3, CDHR1, CDK5R1, CDKN1A, CEACAM19, CELSR2, CERS3, CERS4, CFAP20DC, CHRNB4, CITED4, CLCA2, CLCA4, CLDN1, CLIC3, CLIP4, CNFN, COL17A1, COXFA4L2, CPA4, CRABP2, CRCT1, CRYAB, CRYBG1, CRYBG2, CST6, CSTA, CSTB, CTNNBIP1, CXCL14, CXCR2, CYB5R2, CYSRT1, DAPL1, DAPP1, DENND2C, DENND5B, DGKA, DHRS9, DLK2, DLX3, DMKN, DMRTA2, DNAJB1, DNASE1L3, DSC2, DSC3, DSG1, DSG3, DSP, DUOX1, DUOXA1, DUSP1, DUSP5, DUSP7, ECM1, EDDM13, EDN2, EFNA3, EFNB1, EFS, EHD3, ELOVL4, EMP1, ENPP1, ENTPD3, EPB41L2, EPHA4, EPHB3, EPHX3, EVPL, EXOC6B, FABP5, FAM110C, FAM131C, FAM43A, FAM89A, FAT2, FCHO1, FDXR, FGFBP1, FGFR3, FHIP1A, FKBP10, FLG, FOXE1, FOXN1, FRMD6, FRRS1, FUT8, FZD10, GABRE, GABRQ, GALC, GAS2L1, GBP6, GDPD1, GFOD1, GJA3, GJB2, GJB3, GJB4, GJB5, GJB6, GKAP1, GLTP, GLUL, GM2A, GNA15, GOLGA7B, GPC1, GPR153, GPR157, GPR15LG, GPR87, GRB14, GRHL1, GRHL3, GRIP1, GSDMC, GSTA4, GSTP1, GYG2, HAAO, HAS3, HCAR2, HCAR3, HCN2, HEPHL1, HES2, HK1, HOMER2, HOPX, HOXC13, HR, HS3ST3A1, HSD17B1, HSPA4L, HSPB1, HSPB8, IER5, IFFO2, IFI16, IGFBP6, IGFL1, IGSF3, IKZF2, IL1A, IL1RN, IL20RB, IL36G, IL36RN, IMPA2, INKA1, IPPK, IRF5, IRF6, IRX2, IRX3, IRX4, IRX5, ITGB8, ITPRIP, IVL, JAG1, KAZN, KCTD1, KCTD11, KLC3, KLF8, KLHDC8B, KLHL23, KLK10, KLK11, KLK12, KLK13, KLK5, KLK6, KLK7, KLK8, KRT10, KRT13, KRT14, KRT15, KRT16, KRT17, KRT4, KRT5, KRT6A, KRT6B, KRT6C, KRT75, KRT78, KRT80, KRTDAP, LGALS7, LGALS7B, LGALS9B, LGALS9C, LPAR3, LPAR6, LRRC4, LRRC8A, LRRC8E, LTB4R, LTB4R2, LY6D, LY6G6C, LYNX1, LYPD2, LYPD3, LYPD5, MAFB, MAL, MAP3K6, MAPKBP1, MAST4, MBOAT2, MCC, MCIDAS, MDFI, MEAK7, MICALL1, MPP7, MPZL2, MREG, MT1X, MTSS1, MUC15, MYCL, N4BP3, NAV1, NCCRP1, NCKAP5, NDRG1, NDRG4, NECTIN1, NECTIN4, NEFL, NIBAN2, NIPAL4, NKPD1, NOD2, NRG1, NRGN, NSG1, NUAK2, OGFRL1, OXER1, P2RY1, P2RY2, P3H4, PABPC1L, PACSIN3, PADI1, PADI3, PAK6, PALM3, PALMD, PARD6G, PAX9, PC, PDLIM2, PERM1, PERP, PGBD5, PGLYRP3, PGLYRP4, PGM2L1, PHLDA3, PI3, PIM1, PITPNM3, PITX1, PKP1, PKP3, PLA2G4E, PLCD1, PLCH2, PLD1, PLEKHN1, PLS3, PNMA2, PPL, PPP1R13L, PPP1R14B, PPP1R14C, PPP1R3C, PPP1R9A, PPP2R2C, PRODH, PROM2, PRRG4, PRRT2, PRSS27, PRXL2A, PTHLH, PTPN13, PTPRZ1, PYGL, QPRT, RAB38, RAB7B, RAET1E, RAET1G, RAET1L, RARG, RASSF5, RDH16, RGL3, RGMA, RGS12, RGS20, RHCG, RHOD, RHOV, RNASE7, RNF144B, RNF152, RNF217, RNFT2, S100A12, S100A14, S100A16, S100A2, S100A3, S100A7, S100A7A, S100A8, S100A9, S1PR5, SACK1A, SACK1B, SACK1C, SACK1F, SACK1G, SAMD9, SBSN, SCCPDH, SCEL, SCNN1B, SCNN1D, SCNN1G, SDC1, SDK2, SEMA3F, SEMA4A, SERPINB13, SERPINB2, SERPINB3, SERPINB4, SERPINB5, SERPINB7, SERPINB8, SERTAD2, SESN3, SFN, SGK1, SH2D5, SH3BP1, SHROOM2, SIPA1L2, SLC10A6, SLC13A4, SLC16A4, SLC16A9, SLC22A23, SLC2A1, SLC2A9, SLC37A2, SLC39A14, SLC39A2, SLC4A11, SLC4A8, SLC51A, SLC6A11, SLC6A8, SLC6A9, SLC9A9, SLCO3A1, SLPI, SOWAHC, SOX15, SOX2, SOX21, SOX7, SPACA9, SPAG17, SPATA6, SPINK5, SPRR1A, SPRR1B, SPRR2A, SPRR2D, SPRR2E, SPRR3, SPTBN2, SQLE, SRD5A1, SRPX2, SRRM3, ST6GALNAC2, STARD5, STON2, STX11, SULT2B1, SUSD4, SYNGR1, SYTL1, TACSTD2, TBC1D2, TBX6, TCAF2, TEF, TENM2, TENM4, TENT5B, TFAP2A, TFAP2C, TGFA, TGM1, TGM3, THBD, THOC3, THSD1, TIAM1, TINCR, TIPE3, TLE4, TM4SF19, TMEM154, TMEM220, TMEM40, TMEM63C, TMEM79, TMEM91, TMEM97, TMPRSS11A, TMPRSS11D, TMPRSS11E, TMPRSS13, TNFAIP8, TNFSF10, TNNT2, TNS3, TNS4, TP53AIP1, TP63, TPD52L1, TPRG1, TRAF5, TREX2, TRIM16, TRIM29, TRIM7, TRPS1, TRPV3, TSKU, TSLP, TSPAN10, TSPAN5, TTC22, TTC9, TUBA4A, TUBB2A, TUBB6, TYMP, ULBP2, UNC5B, UPK3B, UPP1, USH1G, VAV3, VEPH1, VLDLR, VSIG10L, VSNL1, WDFY2, WDR47, WFDC5, WNT10A, WNT4, WNT5A, WNT7B, XG, XKRX, ZBED2, ZBED3, ZFP36, ZNF185, ZNF233, ZNF239, ZNF365, ZNF385A, ZNF620, ZNF750, ZSCAN31
